Paper: PMC3987146
Source: Rummagene, which extracts columns of genes from supplementary tables. Genes are given as human symbols even where the study used another organism, and not in the table's order.

Column: 1471-2164-15-232-S13.xls-Hoja1-Gene_Symbol
Caption: PCR efficiencies were almost 100% in both tissues for all the assays (Additional file **13**)  Additional file 13: Table S10Primers used in the experimental validation by real-time PCR  Click here for file
Genes (40): AASDH, ANGPT1, ANK2, BCL9, CAMK1D, CD1D, CIITA, CXCL2, EIF4E, FABP3, FDFT1, HMBOX1, HNF1A, HSD17B7, INSIG1, MAML3, MAX, ME1, MTF2, MYO1E, PBX1, PIP5K1A, PLG, PROX1, RORC, SETD2, SETD7, SIRT1, SLC22A5, SMARCA5, SORT1, TCF7L1, TCF7L2, UCP2, WNT4, WWTR1, ZFHX4, ZFPM2, ZNF395, ZNF423

Column: 1471-2164-15-232.nxml--SNP_Gene
Caption: Genotyping data from 48,**1**  Description of the ten most connected nodes in the co-association networkALGA0061664SLC30A9SEMA3FARHGEF2NTRK3ZFHX4SLC22A3ARMC4C9orf171PPP2R2A
Genes (9): ARHGEF2, CFAP77, NTRK3, ODAD2, PPP2R2A, SEMA3F, SLC22A3, SLC30A9, ZFHX4
